Paper: PMC11565774
Source: Rummagene, which extracts columns of genes from supplementary tables. Genes are given as human symbols even where the study used another organism, and not in the table's order.

Column: media-1.xlsx-ST3-Soma_Multi_10_Groups-Unnamed_4; media-1.xlsx-ST4-Soma_Multi_5_Groups-Unnamed_4; media-1.xlsx-ST9-Soma_Multi_5_Groups-Male-Unnamed_4; media-1.xlsx-ST10-Soma_Multi_5_Groups-Female-Unnamed_4; media-1.xlsx-ST15_-_Multi_5_Groups_-_White-Unnamed_4
Genes (1078): CFB, KDR, IL17RD, AFP, GP6, CRELD1, ACP5, CALR, TOP1, KLK7, IL1R1, MAPK8, HMGCR, ESM1, OLFM4, APOE, LTA, FLRT2, VTA1, PROC, KLK4, KIRREL3, CADM1, POMC, SERPINA1, IL13RA1, MMP13, F9, MASP1, IL36A, CST5, RXFP1, IL37, UBB, FGF12, CNTN1, CTSH, HMGB1, TNFRSF10A, IL10RB, TPI1, STIP1, TPSB2, MRC1, KIR2DL4, THBS1, COTL1, IL9, CLC, CFL1, IFNA10, CA13, AKR1A1, SPINT2, MDK, PTPN2, HK1, TLR2, LTF, CDNF, ARG1, PAPPA, IGF1, PDGFRB, CD209, LMAN2, PDE3A, IL12RB2, PLK1, PDPK1, RGMB, TNFRSF13B, FCGR1A, COLEC12, FCGR2B, F11, GCKR, THBS2, CFP, CD38, ICAM3, POR, COL18A1, ACAN, NGF, COMMD7, IFNA2, IL4R, NCR3, ABL2, GNS, NAAA, SERPINA10, TPSG1, APOA1, HSPD1, LPO, FGF17, PAK5, MDH1, EFNB3, SERPIND1, CNTN2, SIGLEC6, DDX19B, USP25, LUM, LILRB2, F10, HK2, VEGFD, LAYN, PGF, LDLR, DPT, METAP2, NTRK2, CAPG, EIF4A3, CD177, EIF5, ADAMTS5, MBD4, SIGLEC9, FST, ADAMTS4, SECTM1, F3, CD200R1, MIA, SNRPF, UBE2L3, NTF4, ARSA, CCL4L1, NXPH1, CXCL10, EGF, CTSA, FSTL1, B2M, FSTL3, MICB, NEGR1, CD27, IL12RB1, SMAD2, L1CAM, TIMP3, CLEC7A, BCL2, SOD1, AFM, KIT, PLG, SEMA3A, CDH5, AREG, CTSZ, LGALS8, FGG, LCN2, LRPAP1, ANXA1, NPPA, IDE, PPA1, STAT3, HGF, CFH, AK1, CD4, CSRP3, BMP6, PTGS2, TNNT2, CXCL12, NAMPT, SERPINE1, RPS3, TNFSF8, BIRC3, CD200, IL1RN, DSC3, ISLR2, IBSP, TNFRSF1A, CDON, CXCL6, CDH3, NLGN4X, PRDX5, FABP5, PRKCI, NID1, MMP2, CCL2, IL1A, CFD, KLK12, CD70, FCAR, LRRTM3, TGFB3, IL4, IL19, MST1R, IL16, FGFR2, CD226, LGALS2, VWF, SIGLEC7, STAB2, TNFRSF12A, LY86, MSLN, ALDOA, TGFB2, MMP12, THBS4, CCNB1, EPB41, MSTN, KLRF1, DNAJC19, SELE, CTSF, ARTN, PRKCG, IL7, YES1, EPHA10, GRAP2, LYVE1, GHRL, BST1, CCN4, TNFRSF10D, TNFRSF8, IL36R, AMIGO2, CXCL1, PLA2G2A, EFNA3, PIM1, IL23R, SERPINA6, DCTN2, IL18BP, FGF18, IL17RA, CD274, CHIT1, LSAMP, FER, XPNPEP1, PPBP, TNFSF9, PRKCZ, PEX5, ALCAM, S100A4, STAT1, BCL2L2, COL8A1, LGALS9, POSTN, MPO, RB1, MST1, CCL3L1, CLEC1B, VTN, GFAP, WNT7A, HSD17B10, SFN, MAPK1, PROK1, PTPN11, TK1, LY9, IL33R, CDKN1B, PLA2G7, S100A6, SLAMF7, EIF4G2, CPE, PDIA3, KRT18, PLAUR, ACVR1B, ANXA2, ERBB2, PKM, CXCL13, NMT1, IL24, SMOC1, GFRA3, C7, VAV1, DLL1, HSPA8, TNNI3, PDE5A, SPINT1, NBL1, CAMK2A, CCL18, HP, SPARC, CTSV, FGF7, UBE2I, IFNB1, DAPK2, RNF43, TKT, CPB2, DDR1, TNFRSF4, SCT, CA9, DUSP3, IMPDH2, SYNCRIP, VEGFA, GOT1, MATN2, CASP3, SET, EPS15L1, MAPKAPK3, YWHAE, AIP, TFF3, CST2, IL36B, UFM1, PDXK, CCDC80, IFNGR2, ENTPD1, PPY, KLK3, SOST, NTN1, HIBADH, PIGR, ADAM9, PSMA1, FUT5, NME1, MFRP, RSPO3, AKR7A2, RNASEH1, HMOX2, PDK1, SELP, UBC, ASGR1, FCN2, MMP8, CHST6, SPTAN1, STK16, NOTCH3, APOL1, KIR3DS1, CD244, BOC, NAGK, IFNGR1, PRKCQ, CHRDL1, CXCL9, MMEL1, APOB, SIGLEC1, SCARF1, PDE2A, ULBP2, PGM1, PLA2G10, DCTPP1, CHST15, PI3, CCL21, MICA, TPM2, LGALS7, SERPINA5, SIRT2, PPIE, CD55, PRSS22, PRKACA, CD36, THPO, EFEMP1, SERPINA3, APCS, REN, GDNF, PAFAH1B2, GPC6, HAVCR2, CLEC4M, MMP7, ACP1, JAG2, MB, JAG1, KYNU, RPS3A, TPT1, PYY, CRISP3, SKP1, PEBP1, TNFRSF18, ENO1, PSPN, ACY1, PGAM1, APP, CA2, CD300C, FCGR3B, YWHAB, PAK3, SCGB2A1, SELL, IL27RA, CNTN5, CASP10, ADGRE2, AGRP, CAMK2B, WFIKKN1, NACA, FCGR2A, PPIA, KLKB1, BMX, CNDP1, CST7, H2AC25, IFNL2, GAS1, GZMA, UFC1, CRK, BCL6, TBP, HSPA1A, CLIC1, P4HB, IL1RAPL2, EPHA3, BMP1, BMPR2, ICOSLG, IL2, KLK8, FABP1, ITIH4, NTN4, CCL19, IDS, BGLAP, PLCG1, TGM3, HAAO, GSTP1, ARSB, CD5L, STC1, SPON1, LRP8, FGF5, EREG, TBK1, MPL, CX3CL1, ANXA6, ROBO2, PLAT, EPHA5, JAML, FLRT3, GPC5, GDF15, CTSG, EPO, MAP2K4, CHEK1, DBNL, SPP1, HPGD, CCL17, SORCS2, TYK2, FGFR3, AGER, H2AZ1, CNTN4, GFRA2, EHMT2, GRB2, HRG, BGN, C3, OAS1, TF, LYN, ZNRF3, PSMA6, ANK2, IGFBP7, NRCAM, SPARCL1, IMPDH1, EIF4EBP2, NCAM1, EPHA1, STUB1, EFNB2, PPIF, CD86, MMP17, AURKB, SNAP25, MMP14, MAPK14, EFNA5, PLA2G1B, SBDS, SLC25A18, CCL27, SEZ6L2, SERPINF1, SPOCK1, NCK1, BSG, ABL1, OMD, CCL5, CCL24, TYRO3, TGFBI, HSPB1, PGK1, FAM3D, UCHL1, EIF4H, MRC2, IL18RAP, RGMA, RAC1, LGMN, MMP1, HAMP, IGFBP1, DCN, TGFBR2, REG4, AMH, KLK11, SRC, FN1, EFNA4, PROS1, CXCL8, CD207, LDHB, HDGFL2, LCORL, GNLY, MYBPC1, FGF8, CA6, ADIPOQ, IL1R2, HAPLN1, AIF1, PLA2G2E, ADM, STK17B, S100A9, LRRK2, CTSS, SLPI, PDGFB, ADAMTS15, SEMA3E, PPID, ADSL, PGD, MAPK3, FGR, PCSK7, XRCC6, CST3, CD83, APOD, FTCD, HEMK2, ETHE1, KEAP1, GDF2, ADGRG5, MAPK13, FLT3, BMP10, BCAM, REG1A, EFNB1, KREMEN2, FGF6, CD48, ARID3A, F2, HNRNPA2B1, RASA1, SOD2, CCL13, DKK1, ERAP1, LGALS3BP, CTF1, PSMA2, CSF1, CCL20, PDGFA, PAK6, GDI2, PON1, DKK4, IGFBP4, EDA, XCL1, TNFAIP6, GPI, PLXNB2, IGFBP2, ARPP19, SMPDL3A, GZMH, ADAMTS1, NRXN3, PTH, HHLA2, CADM3, TACSTD2, TNFRSF14, CRP, ERBB3, CD59, RET, PDE1A, IL3, MAPT, SMAD3, BIRC5, ING1, WNK3, CPNE1, MATK, SNCA, IL17RC, CAMK2D, KLK5, PDE7A, CAMK1, AGT, PRDX1, IL34, CNDP2, VEGFC, LMNB1, TIE1, CAST, FGF23, PRKCB, LGALS4, ENO2, FGF2, CYCS, TIMP1, ANXA5, GCG, CSF2, TNFSF15, CSK, TNFSF4, CST1, LTBP4, CA3, SH2D1A, ICAM1, CCL3, MMP3, SCARB2, NOTCH1, SERPINA7, CCL7, IL7R, VCAM1, MMP9, F7, PRSS1, IGFBP3, COLEC11, SHBG, CD109, CXCL16, S100A12, CD40LG, LYPD3, GDF9, CYP3A4, VSIR, CAMK1D, SNX4, IL1B, HIF1A, CA7, DIABLO, AGR2, PTPN6, AURKA, CFI, CD63, BAD, IFNA7, ANP32B, CCN2, PTK6, PTK2, AKT2, HJV, MAPKAPK5, RAD51, STAT6, UBE2N, TNFSF13B, MBL2, ICAM2, OSM, IL17B, ENG, EEF1B2, ANGPT4, UBE2G2, INSR, PRL, PRLR, NSFL1C, PDE4D, MFGE8, MAP2K1, PDGFRA, RBM39, ENPP7, LTA4H, PIK3CG, HGFAC, TIMP2, FAM3B, FGFR4, TNFRSF17, EPHB6, HCK, LTBR, FETUB, DYRK3, WFIKKN2, PRDX6, IL17D, CRIPTO, ATP5PO, YWHAZ, DNAJB1, SIRPA, ECM1, CHI3L1, BCL2L1, FYN, H2BC21, C6, CD33, CLU, TNFRSF13C, ASAH2, COL23A1, BID, MAPKAPK2, CD163, FGF4, PDXP, HTRA2, SGTA, TGFB1, BCL2A1, BCAR3, IL6ST, DSCAM, DHH, CCN6, CCL23, PES1, MAPK12, GDF5, TNFRSF1B, PECAM1, PLAU, CNTF, CRYZL1, FAS, SHC1, NOTCH2, UNC5C, FGF20, CCL28, ENTPD3, NRG4, HSD17B1, ENTPD5, SLAMF6, ADAM12, ANGPTL4, PSMD7, CASP2, PIAS4, IL11, PLA2G5, NRG1, GSN, IL6, LBP, H3C1, ATP5F1B, MET, ROBO3, SLITRK5, VIP, NPPB, INS, CLEC11A, DSG1, IL20, CKB, PTHLH, NTRK1, CD93, PRKCA, CTSD, PDE11A, PDE9A, SEMA6B, TNF, EDA2R, GPC3, PDCD1LG2, JAM3, CBX5, AMN, IL10, LGALS3, PGLYRP1, CSF3, DLL4, TLR4, KPNA2, TYMS, GFRA1, MAP2K2, IGF1R, SERPINF2, SFRP1, NR1D1, GHR, NRP1, ULBP1, FAP, FGF16, TNFSF18, TNFRSF10B, GP1BA, IFNAR1, METAP1, TSLP, ADCYAP1, AIMP1, C9, TEK, FASLG, TFPI, HSP90AB1, TGFBR3, GRP, TAGLN2, SERPINC1, PTPN1, PCSK9, DYNLL1, CDC37, CXCL5, MUC1, A2M, CMA1, C1QBP, ICAM5, CCL26, HS6ST1, BPI, TNFRSF21, NAPA, SERPINA4, IL2RG, FLRT1, IL17A, RTN4R, CCL16, RSPO4, IFNL1, EDAR, TNFRSF6B, GH1, CCL11, GZMB, MMP16, EIF5A, NUDCD3, ADAMTS13, SEMA5A, FGFR1, ANGPT2, JUN, PF4, CCL1, NTF3, CFC1, MAP2K3, CTLA4, PFDN5, PA2G4, PTEN, RETN, TNFRSF19, EGFR, NANOG, FCER2, ACE2, C5, PSME3, ULBP3, MYC, CCL22, KIF23, FABP3, CXCL11, IL13, RPS7, CCL25, IL2RA, GRN, CSNK2A1, LCK, BMP7, NCR2, EFNA2, GSTA3, F5, BDNF, DYNLRB1, EPHA2, IL20RA, TFF2, ESD, TPM1, IL22RA1, DDC, LYZ, TMPRSS15, KLK6, MSN, LIFR, C1R, TFF1, PTN, JAM2, NRXN1, IL22RA2, SHH, LRIG3, RSPO2, CAT, KIR3DL2, PPIB, TNC, SSRP1, LEPR, LCMT1, KPNB1, CD47, RAN, BTC, GPC2, TNFSF14, FOLH1, CCL14, LRP1, FGF1, PRSS2, MEPE, CHGA, CDC42BPB, PLXNC1, FUT3, DSC2, NTRK3, SERPING1, H1-2, MAPK11, SST, GRK2, TNFSF12, FGF10, LEP, C2, ISG15, FAM107A, RPS6KA3, TNNI2, PIANP, MMP10, IL22, YWHAQ, LILRB1, ANG, NME2, CSF3R, ERBB4, HMGN1, IL5, PSME1, BCAN, SPHK2, RARRES2, DKK3, GAPDH, SPOCK2, CA1, TPO, IL15RA, CTSC, CDH2, IDUA, CDH15, SPHK1, FCRL3, IL10RA, FCN3, CKAP2, IL25, ZAP70, HDAC8, HINT1, RPS27A, ANGPT1, AHSG

Column: media-1.xlsx-ST6-WBC_Platelet_ARIC-Unnamed_4
Genes (1082): XPNPEP1, CCL3L1, MMP9, MET, MAPKAPK2, IL1R2, CDON, ACP1, RNF43, CCL4L1, DLL1, AFP, CAPG, SECTM1, ACVR1B, TGFBI, EPHA1, VAV1, DKK3, SBDS, SNCA, BOC, RSPO3, CD244, PDE2A, BMP6, PGD, CDNF, GDF2, SMPDL3A, PPIB, KLK5, DPT, CDH3, HAVCR2, PLXNC1, TPSB2, BSG, UBE2I, NLGN4X, CD86, IFNGR1, PGF, PLK1, LYN, NRP1, PDGFRB, PTEN, CAMK2D, STAT1, IL17D, PTPN1, MDK, IL36B, GP1BA, PDPK1, MAPK12, TNFRSF8, THBS1, EIF5A, CXCL16, PROC, ERAP1, TLR4, LGALS2, TNFRSF13C, IL19, GRN, CSF1, PON1, HSPA8, BTC, LMNB1, YWHAQ, PLA2G10, SST, ENTPD3, YWHAZ, CRELD1, PRLR, MICA, MMP1, DYRK3, ZAP70, ATP5F1B, GRAP2, TNFRSF13B, WNT7A, CST2, SERPINA1, FGFR1, CD93, AKT2, CXCL13, IGFBP2, GDI2, ARPP19, TNFSF18, PAPPA, MAPK1, FETUB, DCTN2, CD5L, REG1A, IMPDH1, LDLR, P4HB, PDXK, PYY, TPM2, PRKCQ, LUM, H2AZ1, PTPN6, DNAJC19, NAMPT, GZMB, NAAA, DCN, UFM1, CXCL5, TNFSF8, CHIT1, GPI, SET, PRKACA, IL1B, HSD17B10, TIMP3, TLR2, SEZ6L2, KLK8, CRP, KPNA2, DDC, REN, EIF4G2, CD40LG, PTK6, CHEK1, AGR2, NCK1, CLIC1, CCL26, CCN4, PKM, IFNA7, FLRT3, CST1, CFB, XCL1, FCAR, MMP17, IL18BP, SPOCK1, MST1R, BST1, PDCD1LG2, IL36A, SERPINA10, TIMP1, MMP3, CD36, FGFR4, GCG, MMP16, C6, HS6ST1, TNFRSF12A, TYK2, PFDN5, CD55, CDH5, DSG1, WFIKKN1, CKAP2, NCAM1, ROBO2, C1QBP, LRIG3, NRXN1, SYNCRIP, TGFB2, GSTA3, CRIPTO, FGF8, CD83, NXPH1, KYNU, GSK3A, PIAS4, IMPDH2, CCDC80, GNS, ISG15, OLFM4, PSMD7, FCGR1A, NR1D1, GZMA, ADAMTS1, TNNI3, SIRPA, CD226, CCL25, ACE2, UBE2G2, MBD4, ADGRG5, GOT1, IL22, CDH2, PLAU, ETHE1, TNFRSF19, PRKCB, FLT3, PSME3, SPHK2, NRXN3, IL2RG, TNFRSF21, OMD, BCAR3, SLPI, AMH, IFNA2, TNFRSF1A, AIF1, LGALS3, IFNL2, BIRC5, HEMK2, AK1, NTF4, IL25, HSPB1, APOE, CD274, IL27RA, ARID3A, S100A6, SOD2, IL11, RPS3A, TNC, PTPN2, YWHAG, POMC, APOD, CCNB1, IL5, CXCL8, SNRPF, FAM3D, APCS, HDGFL2, ADSL, RGMA, PDE4D, CX3CL1, EFNB3, MMP12, STC1, GDNF, IL12RB2, ADGRE2, SPTAN1, IL1A, LYVE1, KLK6, AGRP, LTBR, CHRDL1, FGG, LRRK2, IGFBP7, HAAO, APOB, TGM3, MAPK14, NGF, CLEC11A, THPO, DHH, CCL1, CFL1, LTF, ULBP2, CNDP2, CTSA, FABP5, FER, EIF4EBP2, IL24, CDH15, EDA2R, SERPINF2, CALR, FGR, TPI1, MAPK11, FGF10, PIANP, LEP, HDAC8, ANXA2, CHST6, SNX4, HSD17B1, GPC6, CSF3, ERBB2, ACAN, IL18RAP, NRCAM, CTSC, PRKCI, LY86, MSN, AIP, ICAM1, CCL16, ROBO3, DNAJB1, SPON1, ACP5, SLC25A18, COL18A1, SCARB2, PLA2G7, EFNA4, UNC5C, BCL2L2, EGFR, STAT6, CRISP3, WNK3, DYNLRB1, VTN, ABL1, MAPKAPK3, RPS27A, BMPR2, ICOSLG, FUT5, CLEC7A, RPS3, GRK2, EPS15L1, IL17RD, FOLH1, PDGFA, PF4, CXCL1, KLK7, H1-2, AMIGO2, FSTL3, ADIPOQ, KLRF1, PRSS22, USP25, DLL4, CSF3R, PRL, STAT3, TPO, C9, ARSA, MSLN, CTSG, NAPA, EPHA10, VWF, TGFBR2, CAMK1, TNFSF15, CXCL10, SMAD3, BGLAP, SEMA3A, PDE7A, MMP14, RXFP1, IL10RA, HMGN1, FGFR2, TNFRSF14, F2, KIR3DS1, DDX19B, SERPINE1, BCL6, LMAN2, CTF1, CXCL6, CFD, PGAM1, ICAM3, CSRP3, SCARF1, DUSP3, RAD51, TMPRSS15, ARG1, LIFR, RSPO2, PEBP1, NRG1, TNFSF4, CLEC4M, PI3, AREG, CA2, CD177, HHLA2, TF, F11, CFH, PPIF, MBL2, POR, PLCG1, ICAM2, YWHAE, F3, CCL13, PDE3A, CD48, CTSS, PROS1, FCN2, PRKCZ, BCL2L1, HGFAC, BMX, GCKR, RASA1, IL22RA2, TPT1, TIE1, PRDX5, SERPINF1, NOTCH1, RAN, FN1, SERPINA3, ULBP1, SPINT2, EPHA2, RETN, ADAM12, CPE, CCL27, ACY1, IGFBP3, TACSTD2, METAP1, PLXNB2, ADAMTS15, IL1RAPL2, JAM3, IFNL1, PROK1, TNFRSF4, EPB41, ANGPTL4, SSRP1, BCAN, BCL2A1, KLK12, C3, LTA4H, OSM, AKT3, IL4, FGF2, CD63, TGFB1, SELL, FGF4, DSCAM, CCL2, FGF18, ANXA1, EFNB1, ULBP3, CSNK2A1, STUB1, CCL28, VCAM1, NTRK2, MMEL1, CAT, CCL11, NOTCH3, PA2G4, CTSV, IL1R1, UCHL1, HINT1, PLA2G2A, TNFRSF17, FGF23, ICAM5, NEGR1, GAS1, BCAM, CA13, SPOCK2, CA3, CNTN1, MRC1, H3C1, LRP8, RPS6KA3, LGMN, GRP, ESM1, STAB2, CBX5, IFNGR2, EIF5, NSFL1C, IL6, RARRES2, EFNB2, EREG, IL3, LRPAP1, KPNB1, ITIH4, VSIR, PPY, CD70, FSTL1, PTK2, NCR3, FGF1, MAP2K4, KLK4, CCL24, MB, S100A9, SHC1, FAS, DBNL, ASGR1, CADM3, TNFRSF10B, SGTA, ALCAM, CFC1, FTCD, INS, IL7R, HIBADH, F9, IGFBP4, CAMK2B, MRC2, LILRB1, UBB, UFC1, CDKN1B, CRYZL1, LGALS4, SOST, CXCL11, CASP10, ANXA5, ALDOA, EIF4H, PIM1, CA7, FGF20, AGT, FCRL3, ANGPT2, RGMB, PRKCG, LCORL, ZNRF3, COL8A1, C5, TFPI, CXCL12, SPINT1, COL23A1, SERPING1, CCL5, APOL1, IL1RN, MIA, TGFB3, HTRA2, IL10RB, TNFRSF10D, ARSB, RAC1, JAG1, HGF, XRCC6, SIGLEC6, BDNF, APP, PAFAH1B2, IDE, COTL1, EFNA2, UBE2L3, CD109, FGF6, COLEC12, TNFRSF18, NTF3, CRK, EPO, IL10, GFRA2, BIRC3, GDF15, HSPA1A, MFRP, RTN4R, SMAD2, PRDX6, CXCL9, CHI3L1, TFF2, HK1, APOA1, AFM, SEMA3E, CFP, TNFSF14, TNFSF9, SPHK1, LY9, CSK, IL17RA, TFF1, PRDX1, PIGR, ADCYAP1, DKK4, EFNA3, IL17RC, MYBPC1, TIMP2, TNNT2, ANK2, TFF3, IL20RA, PRSS2, GSN, CD207, MMP10, GPC5, PSMA2, RNASEH1, LILRB2, EDAR, TBP, CCL3, COLEC11, MEPE, IGF1, CD38, DDR1, SPARCL1, FUT3, HIF1A, DSC2, SNAP25, CD209, THBS2, EFEMP1, PSMA1, SLITRK5, PGK1, PTN, KREMEN2, IL20, ADM, CA9, DKK1, VEGFC, CCL18, EDA, SFN, LYPD3, F7, SCT, GP6, CD59, CASP2, VEGFD, ABL2, SHBG, LCK, FAP, SIRT2, CASP3, CNTN5, NME2, NME1, ASAH2, GHRL, FAM107A, YES1, IL16, PLA2G1B, PDE9A, B2M, PPIE, F5, PAK5, ENTPD5, HSP90AA1, PPBP, CA6, MAPK8, AGER, LPO, FCGR2A, KDR, ECM1, BID, SLAMF7, BGN, PDE1A, MYC, CDC42BPB, MAPT, GZMH, GH1, UBE2N, MDH1, SERPINA4, PEX5, PGM1, PPA1, CCN6, A2M, PSPN, NPPA, AURKA, IL4R, KIR3DL2, MAP2K3, KLK3, L1CAM, ADAMTS5, GPC2, TNFRSF10A, MPO, AURKB, ANG, CHST15, SEMA6B, PPIA, GPC3, PLAT, DCTPP1, IL17B, NAGK, KIR2DL4, SERPINC1, TNFRSF6B, AMN, NTRK1, EEF1B2, GRB2, SOD1, AKR1A1, NMT1, HNRNPA2B1, MAPK3, EPHB6, PLG, ARTN, S100A4, TNNI2, CKB, TNFAIP6, PDE11A, IL22RA1, MMP7, TYRO3, KIF23, TPSG1, MICB, CHGA, PIK3CG, AHSG, MASP1, ADAMTS4, PES1, HCK, CMA1, IL17A, KRT18, NPPB, SFRP1, CAMK2A, TOP1, SERPIND1, EFNA5, KLK11, CADM1, SORCS2, CST3, HP, CST7, HSPD1, REG4, PTPN11, PDGFB, FAM3B, CNTN2, STK17B, PLAUR, ISLR2, TAGLN2, GAPDH, PTGS2, CYP3A4, MMP2, NRG4, STK16, KEAP1, CAMK1D, LGALS9, IL2, ANP32B, SERPINA6, LGALS7, OAS1, ERBB4, KIRREL3, CD4, UBC, CLC, BCL2, HRG, CFI, IL6ST, BMP7, FGFR3, IFNA10, THBS4, CPNE1, ING1, MAPKAPK5, CD200, GFRA3, ATP5PO, GHR, FCER2, KIT, PAK3, BAD, H2BC21, TNFSF13B, CCL21, EHMT2, FYN, HMGCR, ENO1, TBK1, IDS, RET, JUN, CNTF, RB1, CTSF, PDIA3, ESD, LAYN, FLRT1, PCSK9, SHH, SH2D1A, NTN1, EGF, MAP2K2, FCGR3B, HAPLN1, SKP1, EPHA5, DIABLO, NACA, IGFBP1, MUC1, PLA2G2E, PRSS1, VTA1, IBSP, WFIKKN2, CTSH, ENG, PSME1, CTSZ, CD27, EPHA3, CTSD, SLAMF6, NCR2, POSTN, FGF5, MMP13, NANOG, MATN2, CTLA4, IFNB1, NTRK3, CCL23, LTBP4, CPB2, SEMA5A, TGFBR3, IDUA, IL13, ANXA6, MPL, ANGPT4, MATK, C2, CD200R1, TK1, PPID, ADAMTS13, IL9, ANGPT1, VIP, FGF7, IGF1R, SERPINA7, PTH, IL34, IL23R, HPGD, FABP1, SELP, MAP2K1, KLKB1, EIF4A3, LYZ, HMOX2, CCL22, S100A12, CST5, C1R, CAST, CCL17, FCN3, LCN2, FGF16, TEK, PTHLH, STIP1, FST, CDC37, MFGE8, SIGLEC1, FLRT2, HSP90AB1, CD33, PSMA6, LGALS8, MAPK13, ENPP7, IL13RA1, SELE, IL36R, NBL1, TKT, VEGFA, MMP8, PRKCA, CD47, TPM1, CCN2, DSC3, PCSK7, ENO2, PDXP, SIGLEC7, NID1, LTA, CLEC1B, PLA2G5, PGLYRP1, IL12RB1, TSLP, GDF5, RSPO4, TNFRSF1B, CA1, ERBB3, AIMP1, IL15RA, FABP3, SPP1, PAK6, TNF, JAG2, FASLG, FGF17, BMP1, H2AC25, PECAM1, HJV, YWHAB, LSAMP, DYNLL1, IL33R, JAML, SPARC, MST1, LGALS3BP, HAMP, NTN4, GSTP1, RPS7, FCGR2B, CLU, MSTN, DAPK2, LRP1, ADAM9, GNLY, BPI, GFAP, IL37, TNFSF12, LDHB, F10, ENTPD1, LRRTM3, NOTCH2, PDGFRA, JAM2, SRC, C7, AKR7A2, PDK1, HMGB1, CD163, GFRA1, SCGB2A1, BMP10, CCL20, GDF9, CNDP1, CCL7, LCMT1, HK2, RBM39, CCL14, CD300C, METAP2, IFNAR1, CSF2, SERPINA5, PDE5A, TYMS, INSR, CYCS, IL2RA, CNTN4, COMMD7, LBP, LEPR, CCL19, IL7, NUDCD3, FGF12, SIGLEC9, SMOC1

Column: media-1.xlsx-ST11_-_Sex_Interaction-Unnamed_4
Genes (36): STAT1, IL5, CXCL13, GFRA2, TKT, PAPPA, CA1, SPHK1, PTK6, CDH15, SPARC, IL2RG, FSTL3, TNFRSF18, RPS27A, EDAR, CCL20, HDGFL2, CYP3A4, CDNF, LYVE1, CCL22, DKK4, HHLA2, S100A9, GCKR, HSD17B10, RETN, FCRL3, LCN2, IL22RA2, LYZ, ADAMTS4, CCNB1, TPI1, PGF

Column: media-1.xlsx-ST14_-_Multi_5_Groups_-_Black-Unnamed_4
Genes (1201): ANXA6, CFI, RGMB, ARID3A, CA6, TNFSF14, LTA, YWHAB, DYNLRB1, TNFSF8, NCR3, SEMA3E, MBD4, TFF1, APCS, CRP, GSTA3, BMP10, LILRB2, SLITRK1, DDX19B, EGFR, CSF3R, IGF1, JAM3, PTK6, ACP1, ULBP3, FGF7, PROC, AIMP1, GAPDH, CST1, GRP, FCAR, DNAJC19, PLAT, TNFRSF10D, APOL1, HSPB1, RETN, MPL, TGFB3, IL3RA, KIF23, ANGPT4, TNFRSF13B, NTRK3, PROK1, IRF1, IL17RA, NTN4, BCAR3, PDE2A, SSRP1, MMP14, STAT6, NPPB, NUDCD3, EGF, CCL8, IL1R2, HGF, SCGB2A1, SIGLEC6, SIGLEC9, RELT, RPS3, EIF4A3, KIR3DS1, MMP2, IFNL1, VWF, CA3, AFM, PTEN, CFB, DSC3, CD63, AGT, PRKACA, CDH6, NME1, PGLYRP1, FGFR3, IL16, NRG1, FCGR1A, UNC5D, TNFSF12, PRSS1, MMP12, TNFSF15, CHIT1, CTSF, CD83, CCL14, CXCL5, ICAM5, TNFSF11, IL17F, EPHA2, XCL1, FLT4, CD177, KLK5, WIF1, DSCAM, CA2, ERBB4, IL6ST, PEBP1, CCL2, REN, LRRTM1, CCL28, FYN, MAP2K4, BMP6, CCL7, VEGFA, JAG1, FTCD, ADAMTS1, EFNA2, CAMK2D, ADAMTS13, ADAMTS5, TP53, CTSA, RSPO4, SBDS, SPINT2, TEC, IFNGR2, SNRPF, EPHB6, CTLA4, CLU, COTL1, CCL22, UBE2I, GP6, PDGFC, PI3, PTGS2, ENG, TIMP1, CSRP3, CD38, MICB, ULBP2, BMPER, NOTCH1, CCL13, SERPINA10, BDNF, FRZB, ANXA5, IL17D, MRC2, CHKB, CTSD, IL10, ELANE, ESM1, MAP2K1, ALCAM, CCL18, C7, HHLA2, PROS1, TPM4, CLIC1, HAVCR2, TLR2, CASP3, DPT, MAPK13, IL1R1, OAS1, SHH, AURKB, ACP5, PDE5A, HAMP, SIGLEC7, CDC37, IDE, USP25, SERPINA4, PGAM1, CYP3A4, JAM2, HPX, PGM1, IL18R1, ANK2, MMP3, SERPINA1, IL2RG, KLK3, MRC1, CCL3, APOD, NGF, ADGRG5, SFTPD, LSAMP, NRG4, ENTPD1, PSMA1, CTSC, STC1, ALDOA, SPARCL1, IL10RA, POR, YWHAZ, EIF5A, CDH15, NPPA, AKT2, NID2, SEZ6L2, TNFRSF13C, IMPDH2, CD48, ANP32B, PPIA, LGALS9, SEMA3A, LAYN, IL17RC, PIGR, GRK2, DKKL1, CCL24, CBX5, RPS7, FGF23, EFEMP1, CD109, LGMN, TAGLN2, STK17B, FUT5, EREG, PDE11A, ITIH4, CMPK1, IL1B, HCK, L1CAM, OMD, BCL2, CX3CL1, GDF5, IL12RB1, CRELD1, H3C1, LCMT1, CSF2, COLEC12, CRK, SERPINE2, CRIPTO, CRLF2, METAP2, PGK1, VTA1, CHEK1, CRYZL1, SYNCRIP, PLAUR, SERPINC1, NACA, PRDX1, EIF5, CTSV, FGF9, UCHL1, NTF4, PRKCZ, CD274, MATN2, PAK3, FLRT1, GHR, GFRA3, UBE2N, CPE, HMGN1, PES1, SELL, HEMK2, TXNDC12, ACVR1B, FER, LRRTM3, GRAP2, CRTAM, MDM2, GFRA2, HBEGF, EPHB2, PIM1, FAM3B, TFPI, ICAM1, GSN, ULBP1, VAV1, ROR1, MYC, NCR2, PTPN6, TYMS, CTSZ, FETUB, MST1R, EFNA5, CCDC80, DKK1, IL1A, PFDN5, BMX, PPBP, DLL4, FGR, CNTN2, F9, ADAMTS15, PA2G4, AKR1A1, B2M, IGF1R, DCTPP1, ERAP1, CD55, GOT1, GH1, MATN3, IL20RA, PLCG1, PDGFRB, RNF43, SFRP1, ANXA2, BST1, C6, THBS4, CCN6, PARK7, EPHB4, SPON1, FGF18, F3, MASP1, TGFBR3, PSPN, SMAD2, PDXK, PRSS27, HSD17B1, NXPH1, VEGFD, CFL1, SEMA6B, EPHA5, THBS1, DKK3, SIRPA, TGFB1, F10, CTSE, MMP13, LTA4H, INS, TSLP, GDI2, AREG, METAP1, WNT7A, SPARC, PAPPA, CHI3L1, PAFAH1B2, MFGE8, AGRP, FASLG, MST1, KRT18, BCL2A1, COMMD7, ATP5PO, ARG1, AGER, CXCL12, THBS2, CDC42BPB, CSK, SCARB2, KNG1, CNDP2, TNFRSF6B, CD244, GPC6, LEP, CNTN1, FCGR2B, CAST, IL6R, IL6, LRIG3, TLR4, CCL25, IL1RN, MB, CDH2, PPA1, CLEC11A, APOA1, ENTPD5, H2AZ1, IGFBP1, IGFBP6, SERPINA5, ERP29, SFN, IL5RA, FSTL1, TIMP2, KEAP1, SNAP25, HINT1, SLITRK5, MSTN, DIABLO, ADAM9, PRKCQ, SGTA, SIGLEC1, DUSP3, BCAN, AIP, PLXNC1, CXCL8, PON1, CD27, RBP4, COL8A1, ECM1, TGFBR2, POSTN, UBE2G2, TG, CHST15, ERBB3, EFNB1, IL4, CFC1, RPS27A, CD200R1, NRP1, EFNB3, GPD1, ACVRL1, SOD1, RAC3, FAM107A, CTSG, EHMT2, SERPING1, BTK, STK16, IL18BP, PSME3, SKP1, SEMA5A, ASAH2, PTH, FCN3, BMP7, SOD2, FUT3, LGALS4, GPC3, HP, SERPIND1, CDON, IL23R, XRCC6, EEF1B2, KLRK1, ARSB, MAP2K3, LRRK2, BTC, TOP1, SPHK1, CST5, GZMA, FCER2, HAAO, ESD, CD59, PPY, NTRK1, LYN, IL7R, EPB41, PLA2G1B, CA1, S100A12, EPHA1, FST, NSFL1C, C9, NTN1, CCL15, FN1, FAP, AZU1, F5, PSMA2, GAS1, MSLN, OCIAD1, HSPA8, SELP, MBL2, MATK, AMH, EPHA10, MAPK12, PSME1, DNAJB1, CLC, GPC2, ZNRF3, NAMPT, KDR, MIF, PYY, HSPD1, LGALS3BP, ROBO2, MAPK11, HSPA1A, MAPKAPK5, LMNB1, CD40LG, NAGK, PLA2G2E, GP1BA, CMA1, PLA2G5, CA4, C1QBP, CXCL13, MMP9, CCL23, SAA1, LRPAP1, CAPG, GDF2, ECE1, SECTM1, TNFRSF18, TBP, IL13RA1, C5, MMP17, PRSS22, CST4, HAPLN1, CNDP1, CD209, IDUA, YES1, IFNG, FGF6, IL15RA, VCAM1, IL25, THPO, MCL1, YWHAE, TGFBI, EIF4EBP2, TNFRSF17, HNRNPA2B1, EDA2R, MFRP, PCSK7, TIE1, CTSS, KIR3DL2, TPSG1, CNTN4, WNK3, LGALS8, LPO, CCL3L1, CD300C, ARSA, EFNA3, TNFRSF12A, TPO, KIR2DL4, SERPINE1, PPP3R1, F2, ABL2, SELE, NLGN4X, IGFBP4, LUM, FLT3, PSMA6, GCG, TNNI2, LDHB, CASP10, BMP1, IL12RB2, SERPINA6, TNFRSF1A, CSNK2A1, APOB, C2, CD36, CPNE1, CD4, DSG1, IFNGR1, CRISP3, GNS, TNFRSF21, TFF3, FGF19, MED1, HNRNPAB, CAMK1D, PLXNB2, PGF, IL17A, FAM3D, TNFRSF10B, IL36B, IL33R, MSR1, ISG15, TPT1, SUMO3, TNFAIP6, NTRK2, P4HB, GPT, BGLAP, MAPK3, WFIKKN2, MAPK9, CCL16, AK1, CADM1, ATP5F1B, PDCD1LG2, PDXP, OPCML, IL17B, F11, DBNL, MYBPC1, NRXN3, JAG2, BCL6, IL3, PGD, CHST2, PIK3CG, CD163, CCL4L1, FGF4, CHST6, SIGLEC14, PLA2G10, PDE9A, PRKCB, SMOC1, APP, EFNA4, CEBPB, BRF1, MAP2K2, CDH3, IL20, ACAN, DPP7, BOC, KLRF1, PLAU, WFIKKN1, HDGFL2, GRB2, TNFSF13B, SMAD3, ARTN, A2M, MEPE, CA10, KLK11, FGF10, MDH1, MAPK1, CTSB, AIF1, STAT1, GREM1, STAT3, PRDX6, PDGFB, SPHK2, PPIB, CCL5, PSMD7, XPNPEP1, ERBB2, VIP, C1R, LCK, PDE4D, CDH1, NID1, NBL1, HIBADH, DSC2, IGFBP5, MSN, FGF5, SNCA, FGFR1, TNNI3, KPNA2, CST7, BCAM, CXCL11, NCR1, PCNA, PRSS2, GPI, FCN1, AKR7A2, SHBG, VTN, TNFRSF4, HGFAC, BGN, TKT, EPS15L1, PIAS4, ADM, CLEC4M, PRLR, ISLR2, CSF1, LYZ, IL36R, TNFSF4, NR1D1, AURKA, GDF9, PF4, SERPINF2, FLT3LG, CADM3, RSPO3, SLAMF7, CA9, ICAM2, REG1A, SCT, CD33, NAPA, ANG, TNFSF9, GFRA1, IDS, KLK6, ANGPTL3, SPOCK1, PRL, ABL1, IL2RA, S100A7, CA7, CASP2, HIF1A, MAPKAPK3, CXCL9, ESAM, PECAM1, LRP1B, KLK12, ING1, EDAR, SIRT2, EIF4H, OSM, GFAP, BCL2L2, PTN, EFNB2, AMIGO2, FGFR4, SCARF2, ANGPTL4, DAPK2, SMPDL3A, TNFSF18, GDF15, LYVE1, LILRB1, COL18A1, PRKCG, H2AC25, KLK14, BSG, IL7, ASGR1, UBE2L3, BIRC7, FGF2, ENO1, CCL11, NTF3, CLEC7A, NEGR1, CAMK2A, PDE7A, PLA2G2A, HDAC8, CAMK1, SERPINA7, CDH12, HNRNPK, PKM, LMAN2, CCL27, BMPR2, HMGB1, PTPN11, CNTF, TPSB2, CSF3, CD207, AHSG, RAN, RPS6KA3, MPO, TIMP3, VSIR, KLK7, PPIF, MAPK14, IL19, IGFBP3, TPM2, GZMB, HK1, NMT1, FGF8, LGALS2, RARRES2, GDNF, LRP8, FABP1, FCN2, CD200, CD5L, TYK2, HS6ST1, HK2, KLKB1, CSF1R, CCL17, GHRL, CHEK2, MDK, DCTN2, PTPN2, CHGA, SOST, PLA2G7, AGR2, PTK2, NRXN1, LBP, TYRO3, APOE, IFNA2, ANGPT1, CTSH, IFNB1, TNFRSF8, EPO, JAML, SCARF1, NAAA, PRDX5, APOM, MET, LIN7B, CST3, NOTCH3, SLPI, IL18RAP, ICAM3, VEGFC, MMP10, LGALS3, LTF, IL22RA1, FCRL3, CD47, IL17RD, PIANP, IFNL2, PAK5, S100A4, HSP90AB1, TNFRSF14, TMPRSS15, CST6, PRKCI, NOG, SRC, ROBO3, MMP16, BIRC3, SST, MAPKAPK2, IL5, KPNB1, CDH5, CFHR5, GRN, STAB2, ENPP7, FABP5, DYRK3, ETHE1, TFF2, OLFM4, CXCL16, FGF12, CCL20, KLK4, REG4, IGFBP7, FGFR2, IBSP, KIT, UBC, TNF, IL11, EDA, GPNMB, DDC, IL22RA2, UNC5C, FCGR2A, GPC5, ANGPT2, IGFBP2, RPS3A, DYNLL1, LY86, KIRREL3, LCN2, TNFRSF11B, KREMEN2, TF, IL22, IL2, INSR, CNTN5, PTHLH, CD93, S100A9, BIRC5, JAK2, ARPP19, NRCAM, JUN, CDKN1B, CHRDL1, BID, ANXA1, LIFR, CDNF, PLK1, BCL2L1, TNNT2, MIA, CAMK2B, IL13, CAMKK1, CTF1, PPID, GCKR, PCSK9, CPB2, MMEL1, AFP, CXCL10, FGF20, STX1A, ADAMTS4, SPP1, GSTP1, IFNAR1, SOD3, NOTCH2, TACSTD2, ENO2, MAPT, CCL21, TPI1, SPINT1, NME2, BAD, BPI, DHH, TNFRSF10A, H1-2, FOLH1, ADIPOQ, PTPN1, CD226, CKAP2, ADCYAP1, FGF16, ALB, CFP, RET, ADAM12, LTBP4, SNX4, LY9, IMPDH1, CALR, CLEC1B, CCL1, IL4R, H2BC21, IL1RAPL2, TGM3, SPOCK2, PEX5, UFC1, HPGD, NCK1, RASA1, SERPINF1, CCL19, EIF4G2, IL1RAP, RAC1, LGALS7, ENTPD3, PLG, LCORL, SORCS2, HMOX2, KLK8, DCN, COLEC11, SLC25A18, LYPD3, CCNB1, INHBA, FLRT2, CD70, CCN4, IL9, TEK, CFD, KLK13, CXCL6, CST2, IGF2R, RNASEH1, CHL1, PDK1, RBM39, SET, MUC1, YWHAQ, HAT1, NCAM1, ZAP70, RTN4R, AMN, CXCL1, PRTN3, TNFRSF19, FCGR3B, GNLY, FSTL3, F7, ADSL, HSD17B10, TK1, C3, IL24, TNC, CKB, TNFRSF1B, FABP3, SEMA6A, DKK4, IL36A, TNFRSF9, IL10RB, FGG, TPM1, SPTAN1, PDGFRA, MMP8, RAD51, PDE3A, MICA, EPHA3, PRKCA, ADGRE2, GZMH, GDF11, CFH, ACY1, CD86, NANOG, PDGFA, PDIA3, STUB1, FGF1, HJV, DDR1, FGF17, SH2D1A, IL27RA, RB1, UBB, CNTFR, LDLR, SLAMF6, STIP1, MMP7, IL37, CCL26, DLL1, LEPR, DDR2, PAK6, COL23A1, TBK1, MMP1, UFM1, CA13, CCN2, SHC1, MAPK8, IL34, FAS, ICOSLG, HRG, CYCS, HIPK3, CD80, S100A6, POMC, RGMA, PDE1A, FLRT3, SERPINA3, TGFB2, PRSS3, LRP1, RSPO2, IFNA7, CAT, HTRA2, RXFP1, KYNU, PPIE, HMGCR, IFNA10, ACE2, LTBR, PDPK1

Column: media-1.xlsx-ST16_-_Race_Interaction-Unnamed_2
Genes (9): CXCL13, AGER, FSTL3, PAPPA, CXCL5, IL5, RETN, LYVE1, C2

Column: media-1.xlsx-ST16_-_Race_Interaction-Unnamed_4
Genes (16): EIF4G2, IL2RG, AGER, SPHK1, RETN, CXCL5, CA1, LYVE1, GDI2, PAPPA, IL5, FSTL3, C2, CXCL13, MAPK14, SIGLEC6

Column: media-1.xlsx-ST17-Soma_CHIP-protein_MR-Unnamed_1
Genes (20): MPO, CA1, SPARC, CXCL13, AURKB, LCN2, FCER2, CXCL5, MAP2K4, KPNA2, PAPPA, EEF1B2, ADAM12, GCKR, CCL17, MAPT, LYZ, IL23R, SCARF1, CCL22

Column: media-1.xlsx-ST17-Soma_CHIP-protein_MR-Unnamed_2
Genes (11): SCARF1, GCKR, EEF1B2, CCL17, ADAM12, FCER2, AURKB, CXCL13, CXCL5, PAPPA, SPARC

Column: media-1.xlsx-ST18-Soma_protein-CHIP_MR-Supplemental_Table_18_Genetic_causal_relationship_of_proteins_on_CHIP_variables_for_CHIP-proteomic_pairs_with_FDR_0_05_in_TOPMed_cohorts
Genes (11): SCARF1, CCL22, GCKR, CA1, LYZ, MPO, FCER2, CCL17, CXCL5, SPARC, LCN2

Column: media-1.xlsx-ST19-Olink_CHIP-protein_MR-Unnamed_1
Genes (239): TPK1, SERPINA6, GP1BA, GAL, PAXX, CFP, PAPPA, RNASE3, COL5A1, ELOA, SERPINB8, CA1, WFIKKN1, MMP1, DKK1, DDAH1, C1QA, RAB11FIP3, UBE2L6, ARHGEF1, TNFSF13B, HBEGF, KIR2DL3, AKT2, CD84, PRSS27, SPP1, PGLYRP1, GHRL, TMED8, DAB2, CES2, KLK13, PHLDB1, SDK2, BCR, EBAG9, CRISP3, ZNF174, DSC2, CLEC4C, S100A12, AK1, GRSF1, MGLL, FCGR3B, KLK4, ANXA2, ALDH1A1, EDAR, S100A13, WASHC3, SMS, DAG1, UNG, TMEM106A, TNFSF10, LIFR, TMED4, LCN2, F11R, FLT3LG, TJAP1, MRC1, HCLS1, IL10, TYMP, ITGA5, BACC1, MAP2K6, SDC4, LGALS8, SLITRK2, FLRT2, AKAP12, NFU1, CD36, MITD1, HMBS, KIR3DL1, MRPL46, SPINK2, MUC2, FHIT, SERPINH1, SCRN1, DNAJB2, PDGFA, NIT1, NCR1, CCL24, IL4R, CTRC, CXCL6, SNRPB2, CD207, ENO2, PMVK, SERPING1, IL18BP, OXCT1, CMC1, ZBTB16, BMP6, ADAM9, EGFL7, CD160, PLXNB3, OPLAH, CETN3, TPSAB1, BRK1, CXCL1, PAGR1, RILPL2, CCL17, ROBO1, MTHFD2, CD1C, KLRB1, GP5, MAMDC2, BCAT2, TNFRSF4, PROK1, CPE, ACYP1, ANGPT2, KIT, IL15, DNM3, KIR2DL2, TNFRSF8, FAM3D, CPXM1, DOK1, EVI5, FKBP1B, CHRDL1, OTUD7B, STXBP1, PLCB2, GP6, PKLR, ENPP6, GIP, FLT3, GSR, PLXNA4, PPP2R5A, CXCL5, ANXA3, SMTN, GCNT1, SEPTIN8, CYB5R2, PFKFB2, IL12B, TTF2, LAG3, PTPN1, MANF, CEACAM8, EDA2R, SORBS1, SH3GLB2, GALNT3, SPARC, TIMD4, VASN, SCPEP1, GMFG, PTPRB, PRG2, CLEC4M, HEXIM1, EPHA1, CXCL11, CCL22, FYB1, MTSS2, SPINT2, TCL1A, SRC, FGD3, QPCT, PCARE, COL4A1, SRPK2, FLT4, CCL5, LDLRAP1, SIGLEC6, CD209, LAT2, TNFRSF9, MMP10, MMP8, DNM1, RETN, CCN4, PER3, RSPO1, LAMP3, GRN, EPPK1, AXL, GADD45GIP1, BDNF, PPP1R2, DNAJC6, ICAM5, MANSC1, MTDH, PDGFRB, CD86, MAX, JPT2, TIMP1, ACAA1, APP, SNX9, SUOX, CCL13, LYN, PCBD1, CA3, TNFSF14, CXCL9, CHAD, VSIG4, RNASE6, IGF1R, ESYT2, RAB10, CASP3, SCP2, C9orf40, PRG3

Column: media-1.xlsx-ST20-Olink_protein-CHIP_MR-Supplemental_Table_20_Genetic_causal_relationship_of_proteins_on_CHIP_variables_for_CHIP-proteomic_pairs_with_FDR_0_05_in_UK_Biobank
Genes (190): HBEGF, DKK1, COL5A1, TTF2, RNASE6, CRISP3, KIR2DL2, LAG3, GP1BA, MMP10, OXCT1, ENO2, FCGR3B, LGALS8, PKLR, CMC1, TNFRSF9, IL4R, CXCL11, MITD1, PDGFRB, SNX9, TNFRSF8, SIGLEC6, CCL17, FLRT2, CD209, GMFG, TPSAB1, IGF1R, CXCL6, PDGFA, TPK1, LCN2, CYB5R2, ROBO1, RSPO1, PPP2R5A, FAM3D, SPINK2, FLT3, SDK2, KLK4, MTHFD2, HEXIM1, CPE, RAB11FIP3, CCL22, APP, CXCL1, HMBS, ACAA1, EVI5, CLEC4C, MANSC1, LAMP3, JPT2, TNFSF13B, MTSS2, SH3GLB2, PER3, LAT2, TNFSF10, COL4A1, PRSS27, MANF, PRG2, KLK13, GAL, EPPK1, SPARC, MUC2, PTPRB, ZBTB16, ANGPT2, ACYP1, SERPINB8, CXCL5, QPCT, ANXA2, MMP1, IL10, IL12B, BDNF, S100A13, ICAM5, PGLYRP1, PCBD1, CCL5, CEACAM8, DDAH1, CLEC4M, MAMDC2, AXL, SPINT2, CD84, CCL24, SEPTIN8, OPLAH, FHIT, TJAP1, ESYT2, RNASE3, VASN, TYMP, WFIKKN1, TMEM106A, IL18BP, CD1C, PAXX, ANXA3, DNAJC6, BMP6, ENPP6, GCNT1, HCLS1, BCR, FKBP1B, NCR1, CD36, LDLRAP1, CTRC, CA3, ALDH1A1, SPP1, PMVK, NIT1, C1QA, EPHA1, SERPINH1, DSC2, CETN3, DNM1, GRN, GIP, NFU1, EDAR, SERPINA6, MGLL, GP5, AKAP12, LIFR, GSR, TMED8, CA1, IL15, GHRL, SCPEP1, MRC1, CD160, MMP8, SCRN1, PRG3, KIR2DL3, CXCL9, S100A12, KIT, TNFRSF4, CD207, FLT4, PROK1, RILPL2, CES2, CPXM1, KLRB1, GALNT3, CASP3, GP6, RETN, TNFSF14, KIR3DL1, CCL13, CCN4, EGFL7, ADAM9, PAPPA, PFKFB2, CD86, SDC4, PLCB2, SERPING1, ELOA, BACC1, SORBS1, SUOX, CHAD, TIMD4, PLXNA4, TCL1A, UBE2L6
